Source: Rummagene, which extracts columns of genes from supplementary tables. Genes are given as human symbols even where the study used another organism, and not in the table's order.

Genes (564): DPP6 ABCA1 ARHGEF3 TKFC ZFAND5 NOMO1 ZNF525 RPAP3 EAF2 GLIS3 ERP27 LRRK1 CACHD1 RXRG SET SSC5D GIP YAP1 DHX16 NUP153 CROCC LRRC2 ACTR3B MAP4K3 DERL2 TSBP1 SPNS2 KRT33B EPS15 ABCD2 CARHSP1 GP1BA ATP5IF1 PSMB9 GOLGA6L4 ATP6V0A1 PPP6R1 AOC1 TPTE NLRX1 TRAF3 MAP2K3 KRTAP4-5 PDGFD OLIG3 ELFN1 HNF1A WDFY3 TMEM106A FAM89A CAP2 PDHX COL19A1 PAIP2B DIAPH3 ICE2 ARHGEF17 MACF1 SOX5 RFT1 WDR37 ULK1 HTR3D TAF1D ANLN ATAT1 KCNJ10 DCAF13 TAMALIN HYCC1 CDC27 ACTR8 RPP30 RIPOR2 HLA-DRB1 ZNRF1 DLEC1 TMEM207 SNRNP70 CAP1 NOS3 COL23A1 NBPF9 KRTAP1-3 ARPP21 RSPO1 IL2RB LGALS9 ATRN ZNF778 TCF3 ABRAXAS2 ASPHD2 EPHA8 OPA1 RPA2 TSPAN7 USH2A PRAMEF1 LRBA POTEG GGT1 CCDC82 PEX5 ROCK1 SPPL3 ATP8A2 USP32 CDC42BPA EIF2AK4 DYNC1I2 POGZ DZIP1L ACSF2 CPNE4 DENND5B SPMAP2 FAF1 NOTCH2 ZNF705G SERINC3 PDE4DIP MTUS2 KANK1 HPS3 SNX19 ARL17A PRTN3 DMAP1 STK38L KRTAP9-1 FPR1 COL6A5 DDX11 SLC2A14 FAM110D EDN2 POLE RARA C1orf185 COL5A2 ACBD3 NBPF1 WASHC2C TENM4 LYST STAT4 EXPH5 FOXJ3 SLFNL1 COLEC10 RICTOR ACP3 DHRSX CD300LG LTBR PKD1L3 NOL11 LEMD2 XPO1 SLCO4A1 ABCA12 ADAMTS20 KATNB1 RAB31 TRIM77 ZNF268 CLDN1 ALG9 C1orf94 SRCIN1 CYCS CENATAC PRR4 MYO7A DCAF6 EBF2 U2SURP TNXB VWF POSTN QKI ITIH5 TOPBP1 IL11 CDCA2 FANCA C6orf62 PIGL CAPZA3 ZDHHC11 PRB3 SOD2 CACNA1G MARCHF1 EIF4G3 KPNA4 SH2D4A GPRIN2 COL6A6 KIAA0586 RPS3 ETV1 CDH26 DSP RPL29 EZH2 OBSCN GOLT1B AGRN ARHGAP44 UBE2K MUC6 HLA-C ZIC1 GDPD4 PIKFYVE UBE4A STAG2 NEK2 PELI2 ARNT ANO2 PAK2 DDR1 USP7 DTNA COL22A1 INTS7 IGFN1 SF3B1 MIDN MTG2 HELZ2 AKIRIN1 CEP350 RAB22A PLD2 FAM20C GSDMA GOT2 SLC17A8 STAB1 ANKRD36C PPAT RSRC2 FKBP5 MAP1LC3B2 CLEC18C BPTF GALNT5 PTPN3 FAM153A NME7 ZFP41 RAVER2 AQP12B NFE2L1 JAK2 LZTS1 GLUD1 TIMM23B DUSP12 OLR1 RGSL1 AGAP3 NANOG MPRIP GALP HPS1 FAM13B PKP2 CENPQ PDXDC1 STAT5B WASF2 ETV6 CEP55 TRIM39 RABGAP1 VCP CKAP5 TIMM23 ADGRG5 TOP2B INPP5A GOLGA8N TSPAN9 SACM1L ZP3 BMS1 PDS5A PTHLH TAF8 SLC15A5 TRIM28 KLHL12 BDP1 PNKP HLA-A SYCP1 VPS8 ARAP2 ATP2B3 ZNF322 SORL1 NLRP11 XCR1 H6PD FAM221A ARHGAP20 NOL4L KRTAP9-9 H3C12 TMEM121B TMEM92 TPMT S100PBP RAB6A PEX12 FBXO47 DBT MN1 OR4C5 MRPL3 MYT1 TNKS GOLGA8O PLA2G4C KLF3 HSPG2 CNN3 TTC39A CREBL2 TBL1XR1 FAT3 SEC14L3 TLN2 ACAN MTRR SLC9C1 UTP20 ZNF613 HLA-B SRRD NLRC5 TXNDC12 CCDC90B CASQ1 PCSK6 NCKAP5L ELP3 SCN8A NLRP1 LRRK2 TGFB2 SCN11A ANKRD36 DLG2 ZBTB14 MAP3K14 RHOT1 KCTD12 PHF12 UBR3 TIMELESS CSDE1 ANKFN1 CYP4B1 DNAH2 CSNK1E KHDC4 MED17 HMGCL PIGK FRG1 SRGAP2 B4GALNT2 GPBP1L1 CC2D1B MEIS2 BRSK1 CCDC14 R3HDM4 STAT3 RFC1 PRKAB2 ST8SIA1 TYK2 ECT2 ENTREP1 ZNF578 SLC17A3 FYTTD1 FAM186A FHIT MPP3 ITGA3 ACE2 DAAM1 ZNF845 SLC2A3 NCOR1 LPO AP1G1 CGB1 HSD17B11 DPRX CAPN5 BTN1A1 PCSK4 KIF1B IGF2BP3 DCDC2 NIN CNPY1 PPP1R10 DHX36 RNF17 KNTC1 COG4 FAM25C HERC2 APPBP2 MTF1 ARHGDIB ZNF652 TFCP2 DNAH1 SEC14L1 A2ML1 RNF11 CALCOCO2 MB21D2 NBPF14 KIF13A NBPF4 HYDIN DNAJB11 PLEKHA5 CWC15 LTF TMEM132D NBPF3 ACAT1 PSPH FLACC1 RAB6B BBC3 CEP135 C22orf42 SPOP SARAF KRTAP5-7 WDR17 PLA2G3 USO1 RAPH1 MTURN TMEM165 ARFRP1 PRAMEF2 TMEM135 MUC13 MRFAP1L1 SCP2 SEZ6L CDH8 MCUR1 MORC2 NOTCH4 MISP PREPL TIAL1 COL9A3 CNOT3 SDC3 PLSCR2 NUGGC SLC25A32 FAM114A1 SKAP2 ENO2 CENPF TRIM49C PRSS1 MYO18B BUD13 FAIM2 ZSCAN5A MUC4 HLA-DPA1 RAPGEF2 AQP5 HGF NXPE1 KIAA1671 TEX14 ABCC3 PRIM2 FRY NCAPD2 ARID1A MAP3K6 MED16 RRP9 CLEC18B ACOX2 AMPH RNF39 FAM43A GPLD1 MYO16 DNAH11 MLH1 SLC17A4 CUL4A NEBL CDH5 SH3BGR ANTXR2 ARHGAP42 ZFP1 SLC2A13 WNK1 KMT2C SPATA6 CDS1 RPP14 ETV5 NAA15 TGFA AP3S1 ABCC2 TGFBR2 DHRS7B HLA-G NBPF8 CMTM7 KATNAL1 GOLGA6L2 HOXA13 SLC35F5 CCDC30 AOC2 PDPR ZYG11B UBASH3B GPKOW ANKRD30BL CLEC18A PGA3 POGLUT1 KCNA1 DIP2C XG PIGZ HIF3A VPS52 KCNJ12 ADRM1 TMEM131L KTN1 TMEM131
Column: 40478_2017_441_MOESM5_ESM.xlsx-1511-Unnamed_6
Caption: for gene names, see Additional file **5**  The 1511 gene variants identified through filtering of WES data step 1 (rare and novel variants present in 4 affected and absent in 1 unaffected) in PED.25 with chromosomal position and gene annotation. (XLSX 81 kb)

Paper: PMC5465543
